Source: Rummagene, which extracts columns of genes from supplementary tables. Genes are given as human symbols even where the study used another organism, and not in the table's order.

Genes (6): CCND1, CTCF, DUSP4, ETV1, FOXA1, TTC6
Column: 41467_2024_50387_MOESM1_ESM.pdf-5-Target_Gene

Genes (664): AAK1, AAMP, ABCA7, ABHD8, ABRACL, ACADL, ACTG1, ACTL10, ACTN4, ADCY10, ADCY6, ADGRF5, AGAP3, AHNAK, AIMP2, AKR1A1, AKR1C4, ALCAM, ALDH16A1, ALDH3A2, ALOXE3, AMBP, AMD1, ANG, ANGPTL4, ANKRD18B, ANKRD40, ANO8, ANXA4, AP1S1, AP2S1, APLN, APOLD1, APRT, AQP3, ARF6, ARHGDIA, ARHGEF37, ARHGEF38, ARHGEF39, ARID1A, ARID2, ARID5B, ARL1, ARL4A, ARMC12, ATAD2, ATF7, ATG101, ATN1, ATP1B1, ATP5F1B, ATP5F1D, ATP5MC2, BAHCC1, BAZ2A, BBC3, BCL2L2, BCL2L2-PABPN1, BCL3, BCL6, BCL9L, BCOR, BICRA, BMF, BORCS6, BRD2, BTBD19, BTG1, BZW1, C12orf57, C19orf73, C1orf116, C20orf144, C6orf132, CA11, CALML5, CAMSAP3, CARTPT, CASZ1, CBARP, CBX3, CBX4, CBX5, CBX8, CCDC106, CCDC107, CCDC183, CCDC74A, CCND1, CCNE2, CCR10, CD2AP, CD46, CD9, CDC20, CDC42EP1, CDH1, CDK14, CDK19, CDK2, CDKN1B, CDT1, CENPN, CFAP119, CFAP276, CFAP69, CGN, CHD2, CHD3, CIMAP1B, CIRBP, CITED2, CKB, CLDN4, CLIP1, CLTC, CLU, CMC2, CNTNAP1, COG1, COXFA4L2, CRCP, CREB3L4, CROT, CRTC2, CSKMT, CSNK1A1, CSRNP1, CTDSP1, CTNND1, CTXN1, CUTA, CYB5B, CYB5D1, CYTH2, DAXX, DAZAP2, DBP, DCAF6, DDA1, DDIT4, DDX54, DEGS1, DENR, DGKA, DGKZ, DHRS13, DKK1, DNAJC14, DNASE1, DNASE2, DOCK8, DPM3, DPY19L2, DRC10, DUSP16, DYNLL1, DYNLT4, E2F2, ECH1, EDEM3, EDN2, EEF2K, EFNA1, EGR1, EHF, EIF4H, ELAPOR1, ELF3, ELK4, ELL2, ELOVL1, EMG1, ENDOG, ENTPD2, EPN3, ERCC1, ERCC6L2, ERP29, ERRFI1, ESYT1, FABP7, FAM110B, FAM111B, FAM174C, FAM222B, FAM47E, FASN, FASTK, FBXL15, FDFT1, FDPS, FKBP2, FKBP5, FLII, FLNB, FLOT2, FOXA1, FOXP1, FRMD8, FTO, GADD45B, GAS2L1, GATA2, GATAD2A, GCAT, GCLC, GCN1, GGA1, GLYATL1, GLYATL2, GNAI2, GOLPH3, GPATCH4, GPC6, GPR19, GPX4, GRHL2, GSE1, GTF3C6, GTPBP3, GUCD1, GUCY1A2, GUCY2D, GULP1, H1-0, H1-1, H1-5, H2AC11, H2AC12, H2AC13, H2AC14, H2AC15, H2AC16, H2AC17, H2AC4, H2AC7, H2BC11, H2BC12, H2BC13, H2BC14, H2BC15, H2BC17, H2BC3, H3C1, H3C10, H3C11, H3C12, H3C2, H3C3, H3C4, H4C1, H4C11, H4C12, H4C13, H4C2, H4C4, H4C5, H4C9, HAPLN2, HDAC10, HDGF, HEBP2, HES1, HES4, HES7, HGD, HGF, HIVEP1, HK1, HMG20B, HMGB2, HMGN4, HNF1A, HNRNPA1, HNRNPA2B1, HNRNPF, HNRNPH3, HNRNPL, HOXB13, HOXC10, HOXC11, HOXC9, HPD, HPGD, HRC, HSP90B1, HSPB1, ID1, ID2, ID3, IER2, IER5L, IL17REL, INPP5J, INTS8, IQCN, IRF2BP2, IRF2BPL, IRS1, IRS2, IRX3, IRX5, ITGB5, ITPRID2, JTB, JUND, KAZALD1, KCMF1, KCNMA1, KDM6B, KLF1, KLF16, KLF3, KLF4, KLF7, KLF9, KLK4, KMT2E, KMT5A, KREMEN2, KRT15, KRT19, KRT8, LENEP, LIMCH1, LIMD1, LIN7B, LLGL2, LMNA, LMNB2, LONP2, LPP, LPXN, LRRC26, LRRC75B, LRTOMT, LSM4, MAML3, MAP3K12, MAP3K6, MAPK11, MAPK12, MARCKS, MAT2A, MAZ, MCCC2, MCL1, MDC1, MDH2, MDM2, MDM4, MEF2D, MEPCE, MIDN, MIEF2, MIOS, MKNK2, MLEC, MPC2, MPZL1, MRPL24, MRPL34, MTERF4, MTMR11, MTRFR, MVP, MYC, MYH9, MYL6, MYL6B, MYO6, NAA15, NAA25, NAA38, NAALADL2, NABP2, NACA, NACC1, NAIF1, NAPA, NAXE, NDUFAF6, NDUFC1, NECAB3, NEDD4L, NEK8, NET1, NFAT5, NFIB, NFIC, NFKBIA, NFKBIZ, NFYC, NHSL1, NKX3-1, NMB, NPDC1, NPFF, NR4A1, NTMT1, NUCKS1, NUMA1, NUP133, NVL, ORMDL2, OTUD7B, P2RX4, P4HB, PA2G4, PAGR1, PAQR4, PAWR, PBLD, PBOV1, PCBP1, PDE4D, PER1, PERP, PET100, PFKFB2, PGAM5, PHB2, PHF1, PHKG2, PHTF2, PIGV, PIH1D1, PKLR, PKMYT1, PLA2G3, PLA2G6, PLEKHF2, PLEKHG2, PLEKHH3, PLPP1, PMEL, PMS2, PNKD, POLR1G, POLR2E, POU6F1, PPFIA3, PPP1R13L, PPP1R14B, PPP1R15B, PPP1R35, PPP1R37, PPP1R3E, PPP3CA, PRAC1, PRAC2, PRKAA1, PRKCD, PRR13, PRR14, PRRT2, PSD, PSMD9, PTCH1, PTGES3, PTK2B, PTMA, PTP4A1, PTPN6, PTPRB, PXN, PYM1, QPCTL, RAB34, RAB35, RAB5B, RABL6, RAI1, RAMP1, RAPGEF6, RASSF3, RBCK1, RBM47, RCC1, RCOR2, REXO1, RFC2, RFESD, RGS1, RGS2, RHOB, RHOF, RHOH, RHOU, RITA1, RNASE4, RNF144B, RNF185, RNF40, RNF41, RNF43, RO60, RPF2, RPGRIP1L, RPL18, RPL23A, RPL41, RPLP0, RPLP1, RRM2, RSBN1L, RSRP1, RUSC1, S100P, SACK1E, SAPCD2, SARNP, SCARB2, SCD, SCIMP, SCNN1A, SCO2, SEMA3C, SEMA6A, SERTAD3, SETD1B, SETD5, SFN, SGCZ, SGSM2, SHMT2, SLAIN2, SLC10A7, SLC1A5, SLC25A10, SLC25A25, SLC25A44, SLC25A45, SLC38A10, SLC38A2, SLC39A1, SLC50A1, SLC9A1, SLITRK6, SMIM14, SNAPC2, SNRPD2, SNRPD3, SNX27, SOX4, SP1, SPATA20, SPDEF, SPEN, SPHK2, SPIC, SPINK1, SPOUT1, SRP9, SRSF9, ST3GAL1, STARD3NL, STEAP2, STX10, STX3, STYXL1, SUDS3, SYBU, SYNGAP1, SYT4, SYT7, TAOK3, TAPBP, TARBP2, TARP, TBL1XR1, TBX3, TFAP2A, TGFBR3L, THRAP3, TLCD1, TLE3, TMBIM1, TMEM107, TMEM116, TMEM141, TMEM60, TMEM88, TMPO, TMPRSS2, TMUB1, TNFRSF1A, TNRC18, TNS2, TOB1, TOB2, TP53INP1, TPCN1, TPM3, TRAF4, TRIB1, TRIB3, TRIM35, TRIM36, TRMT1, TRMT61A, TSC22D1, TSKU, TSPAN8, TSR1, TTLL6, TUBB, TUBGCP6, TXN2, TYMP, TYMS, UAP1L1, UBAP1, UBE2E3, UBE2R2, UCHL5, UCK1, UCK2, UGDH, UGT2B15, UNC13B, UQCC2, UQCC3, USP3, USP54, VAMP2, VAV3, VEGFA, VEGFB, VGF, VIL1, WDR73, WWC1, XAB2, XBP1, XRCC3, XTBD1, YOD1, YWHAZ, ZBTB16, ZBTB22, ZBTB5, ZBTB7B, ZC3H10, ZC3H4, ZCCHC8, ZCWPW1, ZFP36, ZFP36L1, ZFP91, ZFYVE19, ZFYVE21, ZNF184, ZNF205, ZNF213, ZNF385A, ZNF385B, ZNF503, ZNF592, ZNF608, ZNF77, ZP3
Column: 41467_2024_50387_MOESM4_ESM.xlsx-22RV1-gene_names

Genes (34): ADAMTSL4, APCDD1, ASCL2, AXIN2, BAHCC1, CACNB2, CDX2, DACH1, DHRS2, ENSA, H2AC7, H3C4, H4C5, HIPK3, IRX5, ITM2B, LIMS1, LPIN1, LRATD2, MCL1, MYC, ODC1, PDE4D, PDX1, PPM1L, PRR14, RNF43, RPRD2, SELENBP1, TBC1D4, TRIB1, UBAC2, ZNF703, ZNRF3
Column: 41467_2024_50387_MOESM4_ESM.xlsx-COLO320DM-gene_names

Genes (116): AGTR1, AMOTL2, ANAPC7, ANGPTL2, ATF7IP, ATP1B1, ATP5MC2, ATXN7L1, BARHL1, BASP1, BCOR, BTG3, C2CD4C, CCNL1, CDKN2A, CDKN2B, CEP41, CERKL, CHODL, CRH, CRYZ, CSRNP3, CUEDC1, DLX5, DLX6, DUSP10, DUSP4, ELAVL4, ELF3, ETV1, FAM91A1, FER1L6, FOXA1, FOXA2, FUBP3, GAD1, GADD45G, GOLPH3, GSK3A, GSK3B, GTF2A1, HES1, ID2, IER2, INSM1, IRF2BP2, IRF2BPL, JARID2, KCNA1, KCNB2, KCNJ6, KCNMB2, KLF10, KLF7, LIFR, LPGAT1, MARCKS, MEIS1, MEST, MGLL, MYC, MYT1L, NAV1, NCOR2, NDUFA11, NEUROD1, NHLH2, NOL4, OPRK1, PCSK1, PFN2, PIM1, PPM1L, PROX1, PTGR3, PTMA, RAB26, RAI1, RANBP3, RASD1, REV3L, RFX2, RGS4, RNF13, RTN4, SEC61A1, SEMA5A, SEZ6L, SIPA1L3, SLC17A6, SMPDL3A, SREBF1, SSBP3, ST18, STX10, SYT7, TEAD1, TIPARP, TMEM51, TOB1, TPGS1, TRAF7, TRIM9, TRIO, TSHZ1, TYW3, VEZF1, VMAC, VSIG8, WDR87, YPEL2, YWHAZ, YY1, ZNF516, ZNF706, ZXDC
Column: 41467_2024_50387_MOESM4_ESM.xlsx-CORL279-gene_names

Genes (775): ABLIM2, ABO, ACKR3, ACTG1, ACTL10, ACTN4, ADAT3, ADD2, ADGRF3, ADGRG1, ADI1, AHDC1, AK9, AKAP1, AKR1C2, AKR1C3, AKT1S1, ALAS1, ALG2, AMACR, AMN1, ANAPC2, ANK2, ANKRD10, ANKRD27, ANKRD39, ANXA13, AOPEP, AP2S1, AP3D1, AP3S2, APOLD1, ARF6, ARHGEF19, ARHGEF2, ARHGEF38, ARHGEF7, ARID1A, ARID1B, ARL4C, ARMC5, ARMH1, ARPC1B, ARPC5L, ARRDC3, ASCL1, ASF1A, ASF1B, ASH2L, ATAD2, ATF3, ATF7IP, ATG101, ATP1B1, ATP2A2, ATP5MC2, ATP5ME, ATP5MG, ATP5PD, ATP9B, ATPSCKMT, ATXN7L3B, B3GALT6, B3GNT5, BAD, BAG4, BAHCC1, BCAM, BCL2, BCL2L1, BCOR, BFAR, BHLHA15, BICRA, BLCAP, BMP8B, BSDC1, BTBD19, BTBD3, BTG1, BUD31, C11orf24, C12orf57, C1QL3, C2orf15, C3orf52, C8orf82, CACYBP, CADM1, CALM2, CALML3, CAMK1D, CANT1, CAP1, CAPNS1, CARS2, CASP9, CATSPERD, CBX4, CBX6, CCDC40, CCNL1, CCP110, CCSER2, CCT5, CCT6A, CD164, CD9, CDC20, CDC42EP4, CDK10, CDK5RAP1, CDK9, CDKAL1, CDKN1B, CDKN2A, CDR2L, CEBPB, CEL, CENPS-CORT, CEP104, CEP41, CEP72, CEP89, CFAP68, CHD1L, CHD2, CHD6, CHRAC1, CHRD, CHTOP, CKLF, CKLF-CMTM1, CLDN3, CMIP, CNKSR3, COBL, COG1, COPB2, CORO1C, COX6A1, COX7A2L, CPSF4, CPSF7, CRIP1, CRMP1, CRYBA2, CSNK1D, CTCF, CTDSP2, CUEDC1, CXCR4, CXXC4, CYB5A, CYB5D1, CYP51A1, CYSRT1, CYTH2, DBH, DDC, DDIT4, DDX11, DDX3X, DFFB, DIPK2A, DLL1, DNAAF2, DNAJC16, DNASE2, DNMT3A, DRC8, DUSP1, DUSP10, DYNC2I1, DYNC2I2, DYNLT4, DYRK1B, EEIG1, EFHC1, EFHD2, EFR3B, EHBP1L1, EHMT1, EIF3I, EIF4EBP1, ELAVL4, ELF3, ELK4, ELOVL5, EMP2, EMP3, ENSA, EPCAM, EPHX1, ERCC6L2, ERMP1, ESRP2, ETV6, EXOSC10, FAAP24, FAM120A, FAM120AOS, FAM76A, FAM89B, FAM91A1, FBLIM1, FBXL19, FBXO32, FBXO34, FDXACB1, FEM1B, FGGY, FIG4, FIGNL1, FOS, FOXA1, FOXA2, FOXC1, FOXK1, FOXP4, FRAS1, FRMD8, FRY, FSCN1, FSCN2, FXYD6, FXYD6-FXYD2, FYN, GADD45G, GALNT11, GARRE1, GATAD1, GCLC, GDE1, GET4, GINS2, GLUL, GMDS, GNAQ, GOLPH3, GOLT1B, GORASP2, GPATCH1, GPATCH8, GPHN, GPI, GPR137, GPR19, GRHL2, GRP, GRWD1, GSE1, GSK3A, GSK3B, GSN, GSTA4, GSTZ1, GTF2A1, H1-1, H1-4, H2AC11, H2AC12, H2AZ2, H2BC11, H2BC12, H2BC5, H3-3A, H3C1, H4C1, H6PD, HDHD3, HES1, HES6, HEY1, HIF1A, HNRNPF, HNRNPL, HNRNPU, HOXB3, HOXB4, HOXD10, HS2ST1, HSD11B2, HSP90AB1, HSP90B1, HYI, ICA1, ID1, ID2, ID4, IDH2, IER2, IGFBP5, IMPA2, ING1, ING3, ING4, INSR, IQCC, IRF2BPL, IRS2, IST1, ITGA6, IVNS1ABP, IZUMO4, JADE1, JAG1, JAG2, JMJD8, JPH1, JTB, JUN, KARS1, KCNB2, KCNC4, KCND3, KCNH2, KCNH7, KCNJ11, KCNMB2, KCTD2, KDM4C, KIAA0232, KIF1B, KIF5C, KIFC2, KLC1, KLF10, KLF16, KLF6, KLHL24, KMT2E, KRT8, LARGE2, LDLRAD3, LETM2, LIFR, LMNA, LNX1, LONP1, LPGAT1, LRATD1, LRATD2, LRBA, LRFN2, LRP11, LRRC1, LRRC23, LRRC24, LRRFIP1, LSG1, LSM1, LSM14A, LSM7, LZIC, MACC1, MAF1, MAML3, MAN1C1, MAP3K12, MAPK13, MAPK8IP1, MAPKAPK2, MARCHF6, MARCKS, MARCKSL1, MARK1, MAT2A, MBIP, MCF2L, MCL1, MCM2, MDK, MED22, MED29, MEIG1, MEX3B, MFSD2A, MGST2, MIDN, MIF, MKKS, MKLN1, MKRN1, MLF2, MLXIP, MOB1A, MOB3A, MORN3, MPG, MRPL28, MRPL48, MRPL50, MRPS12, MS4A8, MSI1, MSMP, MT1X, MTF1, MTFR1L, MTMR12, MTOR, MTRFR, MTSS1, MXD1, MYCL, MYH14, MYL11, MYL5, MYLIP, MYT1, NAA38, NACC2, NAGK, NAIF1, NAXD, NCALD, NCAM1, NDOR1, NDUFA11, NEBL, NEK9, NELL1, NFYA, NHERF2, NHSL3, NIBAN2, NKAIN2, NKX2-1, NMNAT1, NNAT, NOL4, NR4A1, NR4A2, NR4A3, NRARP, NRCAM, NRROS, NSD3, NSUN2, NT5DC1, NTHL1, NUCLEOLIN, NUDT19, NUP133, NUP85, OARD1, ODAD1, ODF2, ORAI1, OTULIN, OTULINL, OXCT1, PAF1, PARK7, PARN, PARP16, PBX3, PCBP1, PCGF1, PCGF5, PCSK2, PDAP1, PDE6D, PDK1, PDSS2, PELI2, PERP, PEX11B, PEX16, PEX5L, PFKFB2, PGD, PGLS, PHC2, PHF19, PHIP, PIAS3, PIGT, PIGU, PIM1, PLEKHG2, PLK3, PLPP5, PLXNA2, POMT2, POU3F2, PPP1CB, PPP1R37, PPP6R3, PRDM10, PRDM5, PRKAG2, PROM1, PROX1, PRP4K, PRR14, PSKH1, PSMB10, PSMB2, PSMD5, PSME3IP1, PSPH, PTCD1, PTMA, PTPN1, PTPN6, PTPRH, PUF60, PYCR2, RAB11A, RAB11FIP1, RAB12, RABGAP1L, RABGEF1, RAD23A, RAI1, RALA, RALGDS, RANBP3, RASD1, RBBP4, RBM39, RBM8A, RDH10, RDH14, RECQL, RERE, RET, REV3L, RFX1, RGS9BP, RHPN2, RICTOR, RNF182, RNF19A, RO60, RPL10A, RPL30, RPL7, RPL7A, RPLP0, RPP38, RPS6KA1, RRM2, RSPRY1, RSRP1, RUSF1, S100A13, SALL1, SAMD13, SARDH, SARS2, SCAMP4, SCIN, SCN3A, SDCBP2, SDF4, SDHAF2, SEC11C, SEC61B, SECISBP2, SELENOF, SELENOI, SEMA4B, SEPTIN9, SERGEF, SETBP1, SFN, SFPQ, SGPP2, SH3BP4, SHARPIN, SHF, SIK2, SIPA1L3, SIRT4, SIVA1, SIX4, SKIDA1, SLC22A23, SLC25A25, SLC25A34, SLC25A45, SLC27A5, SLC29A2, SLC2A8, SLC33A2, SLC35D3, SLC38A1, SLC38A6, SLC39A4, SLC7A11, SLX4IP, SMAD2, SMAD7, SMC2, SMG1, SMIM12, SMOC2, SMPD3, SNAPC3, SNRPC, SNRPG, SOX12, SOX2, SP8, SPEN, SPPL2B, SPRYD3, SPTAN1, SRD5A1, SRM, SRP9, SRPK3, SRSF1, SSBP3, SSNA1, ST18, STAG1, STK11IP, STMN1, STX10, SUPT5H, SV2B, SYDE2, SYF2, SYK, SYS1, SYT1, SYT4, SYT7, TAF5L, TARBP1, TARBP2, TARDBP, TARS1, TBC1D10B, TBC1D16, TBC1D17, TBC1D2, TBCC, TBL1XR1, TCF12, TEAD1, TENT4A, TERF2IP, TFAP4, TFRC, TGFB2, TGOLN2, THAP11, THPO, TJP2, TK2, TLE6, TM7SF2, TMEM106B, TMEM11, TMEM176A, TMEM176B, TMEM181, TMEM201, TMEM203, TMEM234, TMEM41B, TMEM51, TMEM53, TMEM88, TNK2, TOB1, TONSL, TOR4A, TOX, TOX2, TP53INP2, TPD52, TPPP3, TRAF3IP2, TRAPPC9, TREM1, TRIB1, TRIM26, TRIM27, TRIM44, TRIM67, TRIO, TRMT5, TSC1, TSC2, TSC22D1, TSGA10, TSLIG1, TSPYL2, TTC39C, TTC9, TTLL7, TUBB2B, TXLNA, TXNIP, UBAC1, UBE2QL1, UBE4B, UBTF, UCHL5, UCK2, UPF3A, URB2, URM1, USP3, USP40, VAV2, VMAC, VPS13C, VPS37C, WBP2, WDR1, WDR6, WDR87, WDR97, WNT9A, WTAP, XPO1, YOD1, YWHAG, YWHAQ, YWHAZ, YY1, ZBTB35, ZBTB40, ZBTB45, ZBTB7B, ZC3H7A, ZCCHC3, ZDHHC12, ZFAT, ZFHX3, ZFP30, ZFTRAF1, ZIC5, ZKSCAN1, ZNF181, ZNF189, ZNF205, ZNF213, ZNF250, ZNF3, ZNF302, ZNF34, ZNF420, ZNF490, ZNF496, ZNF497, ZNF517, ZNF568, ZNF572, ZNF584, ZNF623, ZNF675, ZNF7, ZNF703, ZNF706, ZNF736, ZNF747, ZNF764, ZNF77, ZNF789, ZNF79, ZNF791, ZNF793, ZNF816, ZNF816-ZNF321P, ZNF829, ZNF846, ZNRD2
Column: 41467_2024_50387_MOESM4_ESM.xlsx-CORL88-gene_names

Genes (637): AAK1, AARS1, ABHD17B, ACSF3, ADA, ADORA2A, AEBP1, AFF1, AIDA, ALDH3B2, AMN1, ANAPC16, ANKRD11, ANP32A, ANXA1, ANXA2R, ANXA6, APBB1IP, APCDD1, APIP, APRT, AQP3, ARAP2, ARF6, ARHGAP15, ARHGEF7, ARID1A, ARID2, ARID4B, ARL4C, ARL5C, ARL8B, ARPP21, ARRDC3, ARSG, ASCC1, ASF1A, ATF7IP, ATP2A3, ATP2B4, ATP5ME, ATP9B, ATXN7L1, AXIN2, B2M, BANP, BCHE, BCL11A, BCL11B, BCL2L1, BCL6, BCL9, BCOR, BHLHE23, BLM, BMF, BMP4, BROX, BUB1B, BUB3, BYSL, C10orf105, C12orf57, C17orf67, C19orf12, C1GALT1, C6orf89, C9orf85, CAP1, CAPZA1, CARD19, CASP8, CBFA2T3, CCDC12, CCDC15, CCDC18, CCDC7, CCDC88C, CCL1, CCND3, CD1B, CD1C, CD1E, CD2, CD248, CD27, CD28, CD3D, CD3E, CD3G, CD4, CD5, CD53, CD6, CD69, CD84, CD8A, CD96, CDC25B, CDH4, CDK17, CDK5R1, CDK6, CDT1, CELF2, CEP128, CEP41, CEP70, CEP85L, CEPT1, CERK, CFAP73, CHD2, CHFR, CHI3L2, CHRNA3, CHST11, CHSY1, CIC, CKLF, CKLF-CMTM1, CKS2, CMIP, COG4, COMT, CPA4, CPPED1, CR1, CR2, CRIP1, CSK, CST2, CST5, CST7, CTBP1, CTCF, CUX1, CXCR4, DAD1, DARS1, DCAF11, DCK, DDIT4, DDX19B, DDX54, DENND2D, DGKA, DGKE, DHRS4L2, DLEU7, DNTT, DPH5, DRAM2, DTX1, DUSP2, DYNC2I1, E2F2, EDEM1, EHBP1L1, ELOVL5, ELOVL6, EMP3, EPC1, EPDR1, EPHB6, EPHX2, EPM2AIP1, ERCC6L2, ERI2, ESF1, ESYT2, ETS1, ETV6, EVL, EXTL2, FADS2, FAM120A, FAM120AOS, FAM133B, FAM53B, FAM89B, FAT1, FBXL5, FCSK, FGR, FIGNL1, FKBP5, FLI1, FMNL1, FNBP1, FOCAD, FOXN2, FOXP4, FRMD4B, FUT8, FYB1, FYCO1, FYN, GADD45A, GAPDH, GAS2, GAS7, GATA3, GBE1, GCSAM, GDF10, GFI1, GGPS1, GLB1L3, GLCCI1, GLRX5, GMEB2, GNB1L, GOLGA3, GPA33, GPR17, GSE1, GSK3A, GSK3B, GTF2A1, GTSE1, H1-1, H2AC11, H2AC17, H2AC7, H2BC11, H2BC17, H2BC5, H3C1, H3C2, H3C4, H3C8, H4C1, H4C8, H4C9, HACD4, HAPSTR1, HASPIN, HBS1L, HCFC1, HDAC4, HDAC7, HIF1A, HINT1, HIRA, HIVEP2, HKDC1, HMGA2, HMGB1, HMGN4, HNRNPC, HNRNPF, HNRNPLL, HPS4, HS6ST1, ICOS, ID1, ID3, IDH3A, IER2, IFI16, IFI6, IFNAR2, IFNB1, IFRD1, IFTAP, IGF1R, IKZF1, IKZF2, IKZF3, IL10, IL32, IL4, IL7R, ING4, INPP5A, INSIG1, INTS1, IQSEC1, IRAG2, IREB2, IRF2BP2, IRF2BPL, IRS1, ITGA4, ITGB2, ITM2A, ITM2B, ITPKB, ITPR2, IWS1, IZUMO4, JADE2, JARID2, JUND, KARS1, KATNAL1, KBTBD11, KHDRBS1, KLC2, KLF12, KLF13, KLF6, KLHDC4, KLLN, KMT2E, LASP1, LAT, LAX1, LBH, LBR, LCP1, LDLRAD4, LEF1, LIME1, LNPEP, LPAR5, LPP, LRP12, LRRC1, LSM4, LUC7L2, LYST, MAL, MAN2A1, MAP1LC3B2, MAP2K5, MAP4K4, MDM4, MED20, MEF2D, MEPCE, METTL3, METTL4, METTL9, MFSD11, MGAT4A, MKKS, MKLN1, MLF2, MLH1, MND1, MOB3A, MRGBP, MRPL40, MRPL51, MRPL52, MRPS18B, MRPS6, MSI2, MTCH1, MTRFR, MTSS2, MYB, MYC, MYCBP2, MYH9, MYL5, MZB1, NANP, NAPG, NBEAL2, NCAPD2, NCAPG2, NCOR2, NCR2, NDC80, NDUFAF5, NEIL3, NEK7, NETO2, NFATC1, NFATC3, NFE2L2, NFYA, NKX2-5, NOL4L, NOTCH1, NPAS2, NR3C1, NRARP, NRN1, NSMAF, NUP210, OARD1, ODAD1, OR10K2, OR10T2, ORAI1, ORMDL3, OSBPL3, OSBPL5, OSTC, PALM2AKAP2, PANK2, PARP8, PATL2, PCBP1, PCGF5, PDCD1, PDE6D, PDE7A, PDHX, PDSS1, PELI2, PELO, PEX5L, PHF19, PHF2, PIEZO1, PIK3R1, PLCL1, PLEKHG1, PLXDC1, PMAIP1, PMEPA1, POLM, POP4, POU2AF1, POU3F2, PPARG, PPP1CA, PPP1R10, PPP2R5C, PPP4R3A, PRKCH, PRKCQ, PRMT7, PROB1, PRR14, PRR5, PRR5-ARHGAP8, PSAP, PSMA6, PSMD7, PSMG3, PTEN, PTGER4, PTGR3, PTMA, PTP4A2, PTPN2, PTPN3, PTPN6, PTPRC, PXYLP1, PYM1, RAC2, RAD21, RAG1, RAG2, RAI1, RANBP1, RAP1GDS1, RASGRP1, RBCK1, RBMX2, RCSD1, RESF1, REV3L, RFTN1, RFX8, RGS10, RGS3, RHBDD1, RHOF, RHOH, RIN3, RIPK4, RITA1, RMI2, RNASEH2B, RNF149, RNF24, RORC, RPA3, RPL13, RPL23, RPL34, RTEL1, RTL10, RTN4, RUBCNL, RUFY3, RUNX1, RUNX3, S1PR1, SALL3, SASH3, SEC16A, SECISBP2, SEH1L, SELPLG, SEMA4D, SEMA7A, SEPTIN9, SETD1B, SF3B3, SH2D1A, SH3TC1, SIVA1, SLA, SLC16A6, SLC19A1, SLC1A4, SLC1A5, SLC23A1, SLC25A45, SLC2A4RG, SLC30A7, SLC38A1, SLC38A2, SLC39A10, SLC5A3, SLC7A5, SLC7A6, SLC7A6OS, SLFN5, SLX4IP, SMAD2, SMCHD1, SMOX, SNN, SOCS1, SOX4, SPG11, SPG7, SPN, SPOCD1, SPOCK2, SPSB2, SPTBN1, SREBF1, SRRD, SRSF2, SSBP2, SSBP3, SSMEM1, ST3GAL2, ST7L, ST8SIA4, STAG1, STIM1, STK17B, STK4, STMN1, STMN3, STT3B, STX10, SUPT16H, SYNE3, SYPL1, TAPBPL, TAPT1, TASP1, TBC1D10C, TBC1D31, TBL1XR1, TCF12, TCF7, TEDC1, TERF2IP, TFDP2, TFRC, TGFBR2, THEMIS, TIFA, TK2, TLE4, TMBIM6, TMC6, TMC8, TMED5, TMEM109, TMEM187, TMEM209, TMSB4X, TNFAIP3, TNFAIP8, TOP2A, TOX, TOX2, TPX2, TRAF1, TRAF3IP2, TRIB3, TRIM8, TRMT2A, TSC22D1, TSEN2, TSHR, TSHZ1, TTF1, TTF2, TULP4, TXN, TXNRD2, TYMS, UBASH3A, UBASH3B, UBE2B, UBE2J1, UBL7, UCK2, UMODL1, UTP3, VAV3, VEGFA, VIPR2, VPS37B, WBP1L, WNK1, YWHAG, YWHAZ, YY1, ZAP70, ZC3HAV1, ZCWPW1, ZEB1, ZFP36L1, ZFP36L2, ZFPM1, ZNF107, ZNF184, ZNF195, ZNF280D, ZNF337, ZNF429, ZNF518A, ZNF689, ZNF736, ZNF778, ZNRD2, ZNRF1, ZNRF2, ZPBP2, ZSCAN25
Column: 41467_2024_50387_MOESM4_ESM.xlsx-CUTLL1-gene_names

Genes (132): ADAMTSL4, AKIRIN1, ANGPTL2, ARNT, BCOR, BMP8B, BTG2, CAP1, CBX3, CCNL1, CDC42SE1, CDK6, CDKN2C, CERKL, CERS2, CITED4, COBLL1, COL19A1, CSNK1A1, CTPS1, CXXC5, DACH1, DARS1, DDIT4, DNAJB9, EBF1, ELAPOR2, ENSA, ETV5, FGGY, GABPB2, GADD45A, GLCCI1, GOLPH3L, GSE1, GSK3B, GTF2A1, HIVEP2, HNRNPA2B1, HNRNPA3, HOXA10, HOXA9, HPCAL1, INSM1, IP6K3, IRF2BP2, IRF2BPL, JARID2, JMY, JUN, KCNJ3, KLF7, KMT2E, LURAP1L, LYSMD1, MAML3, MAP3K20, MCC, MCL1, MFSD2A, MINDY1, MLLT11, MTSS2, MYC, MYCBP, MYCL, NAPA, NCOR2, NDUFS5, NFE2L2, NFIB, NFYC, NHLH1, NHLH2, NRCAM, PABPC4, PDCD4, PDE4D, PIP5K1A, POU3F1, POU3F3, PPM1L, PPP1R17, PREX1, PRKCE, PRUNE1, PSMB4, PSMD4, PTMA, PTX3, RAB26, REV3L, RFX5, RGS16, RIOX2, RLF, RPA3, RTN4, SALL1, SCHIP1, SCMH1, SCNM1, SEC61A1, SEMA6C, SETBP1, SH2D6, SLC35G2, SMAP2, SMYD3, SOX4, TARS2, TGFB2, THAP5, TNRC18, TOB1, TRAF7, TRIO, TRIT1, UNC5B, UTP11, VEGFA, VPS72, ZBTB18, ZBTB20, ZEB1, ZFP36L2, ZFP69B, ZMPSTE24, ZNF184, ZNF608, ZNF687, ZNRF2
Column: 41467_2024_50387_MOESM4_ESM.xlsx-DMS273-gene_names

Genes (589): ABLIM2, ABR, ACSF3, ACTB, ACTRT3, ACY3, ACYP2, ADAM19, ADO, ADORA2A, ADORA3, ADSL, AFF3, AIP, AKAP13, AKIRIN2, AKNA, ALG12, ALOX5, ALOX5AP, AMN1, AMZ2, ANGPTL6, ANK3, ANKRD13A, ANP32A, APBB1IP, APOL6, ARF6, ARHGAP25, ARHGDIB, ARHGEF1, ARHGEF2, ARID1B, ARID2, ARID5B, ARSG, ATF7IP, ATG16L2, ATM, ATOSA, ATP2A3, ATP5ME, ATP6V1G3, BACH2, BBC3, BCAT1, BCL11A, BCL6, BCL7A, BCOR, BCR, BET1L, BICD1, BLK, BLNK, BLOC1S6, BMP3, BMP7, BPTF, BRD2, BTBD19, BTG1, BTG2, BUB1B, C1orf174, C2CD2, CADPS, CAMK2D, CAP1, CBFA2T3, CBLB, CBX3, CCDC106, CCDC74A, CCDC88C, CCM2, CCND3, CCNG2, CCNL1, CCR6, CD180, CD27, CD2AP, CD37, CD38, CD52, CD53, CD5L, CD70, CD79A, CD84, CDCA7, CDK14, CDK2AP2, CDK6, CDT1, CDV3, CENPM, CEPT1, CFAP251, CFAP73, CFAP77, CHD2, CHERP, CHRAC1, CIC, CIITA, CIMAP1B, CKS2, CLEC2D, CLPTM1L, CNOT2, CNR1, COX19, COXFA4, COXFA4L2, CPM, CRAMP1, CRELD2, CSK, CSNK1A1, CUX1, CXCR4, CXCR5, CXXC5, CYBC1, CYFIP2, CYTIP, DAD1, DARS1, DBNL, DCK, DDIT4, DDX54, DDX6, DENND3, DENND4A, DERL3, DGKA, DGKD, DIS3L, DMXL1, DNAJC8, DRAM2, DRC10, DTX1, DYNC1H1, DYNLT4, E2F2, EAF2, EBF1, EDEM1, EEIG1, EEPD1, EGR2, EHBP1L1, EHD1, EIF4H, ELK4, ELP3, ELP6, EML6, EMP3, ENO1, EPM2AIP1, ERF, ETFBKMT, ETS1, EZR, F2RL3, FAABTP, FADS2, FAM111B, FAM120A, FAM120AOS, FAM167A, FAM167B, FAM3C, FAM53B, FAM78A, FAM89B, FBXO16, FCHO1, FCHSD2, FCRL1, FCRL2, FKBP5, FOXO1, FOXP1, FRY, FUT8, FZD3, GADD45B, GCSAM, GDI2, GGA1, GIT2, GLCCI1, GM2A, GNA13, GNAZ, GNG7, GNGT2, GPER1, GPR108, GPR146, GPR68, GRHPR, GRIP1, GRK2, GSK3A, GTSE1, GYPC, H2AC11, H2AC17, H2BC11, H2BC17, H3C12, H4C9, HAPSTR1, HAUS8, HDAC7, HDAC9, HDDC3, HERPUD1, HIVEP2, HLA-DMB, HLA-DOB, HLA-DPA1, HLA-DPB1, HMGB1, HNRNPA2B1, HPS4, HRK, HS2ST1, HSPA4, ICOSLG, ID2, IDI1, IER2, IFI16, IFNAR1, IFNAR2, IFNGR2, IFNLR1, IFT140, IGF2BP3, IKZF1, IKZF3, IL10RB, IL16, IL21R, IL4R, IMP4, INSIG1, INTS1, IQCB1, IRAG2, IRF2, IRF8, ITGB1, ITPKB, IZUMO4, JCHAIN, JMJD1C, JSRP1, JUND, KANK2, KATNAL1, KCNJ1, KCNK12, KCNN3, KCNN4, KCTD7, KDM4C, KDM6B, KDM8, KIAA0040, KLF10, KLF13, KLHDC4, KLHL6, KLLN, KMT2E, LAPTM5, LAT2, LCK, LDLRAD4, LIMK1, LITAF, LMNB1, LNPEP, LPAR5, LPIN1, LPP, LPXN, LRIG1, LRRFIP1, LRRK1, LSM4, LTBP1, LY86, LYL1, MAB21L1, MAFK, MAG, MAML3, MBD2, MBLAC1, MBNL1, MC1R, MCFD2, MDM4, MEAK7, MEF2A, MEF2B, MEF2C, MEF2D, MEPCE, METAP2, METTL2B, MFNG, MGAT3, MGME1, MICA, MIOS, MKLN1, MLH1, MME, MND1, MOB3A, MRM2, MRPL52, MS4A1, MSI2, MVD, MYB, MYBL1, MYCBP2, MYL12A, MYL5, MYNN, MYO9B, N4BP3, NADK, NBEA, NCF4, NCOA3, NFATC1, NFKBIZ, NIN, NINJ1, NLRC3, NPAT, NR3C1, NSMAF, NSMCE1, NTN3, NUBP1, NUDT1, NUGGC, OAZ1, ORAI1, ORAI2, OSBPL10, OSBPL3, P2RY12, PAG1, PALM2AKAP2, PARP1, PARP8, PAX5, PCBP1, PDE4A, PDE6D, PELI1, PFKL, PIK3AP1, PIK3CD, PIK3CG, PIM3, PITPNM1, PLCG2, PLCL2, PLEK, PLEKHA2, PLEKHF2, PLEKHG1, PLXNB2, PMEPA1, PMVK, PNOC, POLD4, POU2AF1, POU2F2, PPAN, PPAN-P2RY11, PPM1A, PPP1CA, PPP2R5C, PPP6R2, PRDM10, PRDM15, PRDM2, PRKAR2B, PRKCD, PSMG3, PTEN, PTMA, PTPN18, PTPRC, PVRIG, PXK, PYM1, QRSL1, QSOX2, QTMAN, RAB30, RAC2, RALGPS2, RAPGEF1, RAPGEF5, RASGRP3, RASSF6, RBFOX2, RBM38, RCSD1, REL, RFC2, RFTN1, RGS9, RHBDD1, RHOH, RIC8A, RIPOR2, RITA1, RMI2, RNASEH2B, RNF135, RPAP3, RPS6KA1, RRM2B, RSRC1, RTN4IP1, RUBCNL, RUFY3, SASH3, SBF1, SC5D, SCAF4, SEC14L1, SEC62, SEL1L3, SELENOF, SELENOO, SELPLG, SEPTIN9, SERHL2, SERPINA9, SERPINB9, SERTAD2, SETD1B, SFN, SGTA, SH2B2, SH3TC1, SHOX2, SLAMF6, SLC15A4, SLC16A6, SLC1A4, SLC25A45, SLC2A5, SLC39A10, SLC43A2, SLC7A5, SLC7A6, SLC7A7, SLC9C1, SLX4, SMAD3, SMIM20, SMIM7, SNN, SNU13, SNX5, SOCS1, SORL1, SPO11, SREBF1, SREBF2, SRP14, SRRD, SSBP4, ST6GAL1, ST8SIA4, STIM2, STK17B, STK4, STRBP, STX10, SUSD3, SUSD6, SWAP70, SYK, SYPL1, SYVN1, TAGAP, TANK, TBC1D10C, TBC1D24, TCF12, TCF3, TCF4, TERT, TGFBR2, THOP1, TIFA, TLR10, TLR6, TMC6, TMC8, TMEM131L, TMEM156, TMEM243, TMEM38A, TMSB4X, TNFSF9, TNRC6B, TOP1, TOP3B, TOR4A, TOX, TPCN1, TPD52, TRAF1, TRIB1, TRIB2, TRIM8, TRIP10, TSC1, TSPOAP1, TTC7A, TTC9, TYMP, UBALD2, UBASH3B, UBE2I, UBE2J1, UBXN11, UHRF2, UMODL1, UNC45A, USP53, USP6NL, USPL1, UTP3, VMA22, VPREB1, VPREB3, WDR81, WEE1, WNK1, YWHAZ, ZBTB5, ZC3H12D, ZC3H3, ZC3H7A, ZCCHC7, ZCWPW1, ZEB2, ZFP36L1, ZFP36L2, ZFP91, ZHX2, ZMYND8, ZNF217, ZNF318, ZNF518A, ZNF580, ZNF581, ZNF608, ZNF70, ZNF827, ZNF860, ZNRD2, ZNRF2, ZPBP2
Column: 41467_2024_50387_MOESM4_ESM.xlsx-DOHH2-gene_names

Genes (763): ABHD12, ABLIM2, ABRACL, ACADVL, ACOT7, ACP2, ACTG1, ACTL10, ADAMTSL2, ADCY2, ADGRD2, ADM, AHRR, AK9, AKAP1, AKAP8, AKT1S1, ALAS1, ALDH16A1, ALDH3A2, AMOTL2, ANKRD10, ANXA2R, AOPEP, AP2S1, AP5S1, ARC, ARFGAP2, ARHGAP5, ARHGEF19, ARHGEF7, ARID1A, ARID1B, ARL4C, ARMH1, ASCL1, ASF1A, ASF1B, ASTN2, ATF7IP, ATOH8, ATP2A2, ATP2B3, ATP2C1, ATP5PD, AURKB, B3GNT5, B3GNT8, BAD, BAHCC1, BAK1, BARX1, BCL2, BCL2L1, BCL6, BCOR, BPHL, BTBD17, BTBD3, BTG1, BTG2, BUD31, C11orf52, C12orf42, C12orf57, C14orf180, C19orf53, C20orf144, C6orf120, CABLES1, CACNA2D1, CACYBP, CADM1, CALM2, CALM3, CALML3, CALR, CAMK2N1, CAP1, CAPNS1, CAPZA1, CASD1, CBFA2T2, CBX3, CBX6, CBX7, CCDC167, CCDC171, CCDC34, CCDC39, CCDC40, CCNL1, CD82, CDC20, CDC25B, CDK2AP1, CDK5R1, CDKN1B, CDKN2A, CDKN2C, CDON, CENPB, CEP41, CEP70, CERKL, CFAP68, CFL1, CHD2, CHD3, CHD4, CHD6, CHD7, CHD9, CHST11, CHSY1, CIPC, CLDN3, CLDN4, CMBL, CNKSR3, CNTROB, COMMD7, COPS3, CORO2B, COX6A1, CPLANE2, CRACDL, CREB3L4, CRIP1, CSE1L, CTDSP2, CUTA, CUX2, CXCR4, CXXC1, CYB5D1, CYP51A1, CYTH2, DACH1, DBH, DBP, DCAF6, DDB2, DDIT4, DDX11, DDX20, DENND4A, DIPK2A, DIS3L, DLG2, DLG4, DLL1, DLL3, DLX1, DLX2, DLX5, DLX6, DNAJB9, DNAJC4, DNASE2, DNMT3A, DSCAM, DUSP1, DUSP10, DUSP18, DYNLRB1, DYRK1B, E2F1, E2F2, EDN2, EFCAB11, EFHC1, EFHD2, EFNB1, EHBP1L1, EIF1, EIF2AK1, ELAVL4, ELF3, ELK4, ELMO2, ELOVL1, ELOVL5, EMD, EMP2, EMP3, ENO2, EPCAM, ETS2, ETV6, EXTL3, EZR, FAAP100, FAM120A, FAM120AOS, FAM120B, FAM174C, FAM89B, FBF1, FBXO21, FDX1, FDXACB1, FGD3, FGF5, FGFR1OP2, FIG4, FKBP2, FLII, FOS, FOSB, FOXA1, FOXJ2, FRAS1, FRMD8, FSCN1, FUT8, FUZ, FXYD6, FXYD6-FXYD2, FYN, GAD2, GADD45G, GBA2, GEMIN8, GET4, GHRH, GLCCI1, GLRX5, GLUL, GNA11, GNAI2, GNAO1, GNB1L, GOLT1B, GPM6A, GPR137, GRB7, GRIK3, GRP, GRWD1, GSE1, GSK3A, GSK3B, GSTZ1, GTF2A1, H1-10, H1-4, H2AC17, H2AC6, H2BC17, H2BC5, H3C12, HACD2, HAT1, HCFC1, HES6, HEY1, HMGN2, HMGN4, HNRNPA2B1, HNRNPA3, HOOK2, HOXA9, HOXB2, HOXB7, HOXB8, HOXD8, HOXD9, HPS4, HSP90B1, HSPA6, HSPB1, HSPG2, HUWE1, HYI, ICA1, ID1, ID2, ID3, ID4, IDH3G, IFT70A, IGF2BP3, IGFBP5, IGSF9, ILDR2, ING1, INKA2, INPPL1, INSM1, INTS1, INTS13, IPO13, IRAK1BP1, IRF1, IRF2BP2, IRF2BPL, IRS2, ISG20L2, ISY1, ISY1-RAB43, KAZALD1, KCNAB2, KCNAB3, KCND3, KCNH7, KCNJ6, KCNMB2, KCTD14, KCTD2, KDELR2, KDM1B, KDM4A, KDM6B, KDM8, KIF26A, KLF10, KLF13, KMT2E, KMT5C, KRT13, KRT15, KRT40, KRT6A, KRTAP3-1, KRTAP3-3, KRTAP5-5, LAMTOR1, LAPTM4A, LARGE2, LCA5, LIFR, LMBR1L, LMO2, LRATD2, LRFN5, LRRC23, LRRC24, LRRC28, LRRC4C, LRTOMT, LSG1, LSM7, MADD, MAF, MAFF, MAGEF1, MAN1C1, MAN2B1, MAP1B, MAP3K11, MAP6, MAPK13, MAPK4, MARCHF6, MARCKS, MARK1, MAST1, MCAM, MCCC1, MCF2L, MCL1, MCM2, MDC1, MDK, MDM2, MDM4, MED21, MEF2A, MEGF8, MEIS1, MEST, METTL16, METTL25B, MFSD11, MFSD2A, MGAT4A, MGAT5, MICAL1, MICAL2, MID1IP1, MIDN, MIEF2, MIOS, MKRN1, MKRN3, MLF2, MPC2, MPDZ, MPZL1, MRPL24, MRPS23, MS4A8, MSH2, MSI1, MSI2, MSMP, MTCH1, MTCL2, MTMR1, MTRFR, MUS81, MYB, MYCL, MYH10, MYH9, MYL11, MYT1, NAA15, NAA38, NALF1, NARS1, NAV1, NCOA3, NCOR2, NDEL1, NDUFC1, NECTIN1, NEDD4L, NFAM1, NFE2L2, NFIA, NFIB, NFIC, NFYA, NKAIN2, NKX2-4, NMNAT3, NOL4, NOTCH1, NPHP4, NPTXR, NR1H3, NRCAM, NRM, NRROS, NSD3, NUAK2, NUDT22, NUMA1, OARD1, OAZ2, ODAD1, OTUB1, PAFAH2, PANK2, PARK7, PARVA, PCBP1, PCGF5, PCLO, PCNX3, PCP4, PCSK2, PDAP1, PDK2, PDRG1, PDZRN3, PEMT, PER1, PEX16, PEX5L, PFN2, PGBD5, PHIP, PHLDB1, PIGP, PIGV, PIH1D1, PIK3R3, PIM1, PIPOX, PKP2, PLD6, PMAIP1, PNKP, POLI, POLR1G, POLR3B, POMT2, POP4, POP7, PPCS, PPFIA4, PPIL1, PPIL2, PPP1R13B, PPP1R13L, PPP1R18, PRKAG2, PRMT3, PROX1, PRR14, PRRX1, PSIP1, PSMB2, PTGR3, PTMA, PTOV1, PTPN6, PTPRF, PVALB, PXYLP1, RAB11A, RAB19, RAB30, RAB6A, RABGAP1L, RABGEF1, RAI1, RALGDS, RANGRF, RASAL1, RASD1, RBFOX2, RECQL, RELA, REPS1, RERE, REV3L, REX1BD, RFX3, RGP1, RGPD4, RHEB, RIMKLA, RNF11, RNF19A, RNF26, RPA3, RPL10, RPL26, RPL27A, RPL28, RPL38, RPLP0, RPRD1B, RPS6KA1, RPS6KB2, RRM2, RSPH1, RSPH3, RSRP1, RTBDN, RTL10, SAMD12, SARDH, SC5D, SCAND3, SCHIP1, SCPEP1, SCRN2, SEC11C, SEC14L1, SEC16A, SEC61A1, SECISBP2, SEMA6D, SERGEF, SESN3, SETBP1, SETD5, SEZ6, SFN, SH3BGRL2, SH3BP4, SHF, SIK1, SIK2, SIL1, SIPA1L3, SIRAL2, SIVA1, SIX1, SIX4, SKIDA1, SLC12A5, SLC15A4, SLC25A13, SLC25A45, SLC29A2, SLC35G6, SLC37A1, SLC38A6, SLC39A1, SLC47A2, SMAD7, SMARCA4, SMC2, SMCR8, SNAPC3, SNU13, SNX10, SORL1, SOX1, SOX11, SOX12, SOX4, SOX6, SP3, SPAG1, SPEN, SPPL2B, SPTSSB, SREBF1, SRM, SRPK3, SRRT, SRSF2, SRSF8, SSBP3, SSMEM1, SSR4, ST3GAL5, ST6GAL2, ST7L, STAG1, STAT1, STIP1, STMN1, STMN3, SUGT1, SUN2, SUSD6, SYF2, SYK, SYNGAP1, SYT1, SYT13, SYTL1, TAGLN2, TAGLN3, TBC1D16, TBC1D17, TBC1D22B, TBL1XR1, TBPL1, TBX3, TCF12, TCF4, TDP1, TEAD1, TFAP2A, TFF3, TFIP11, THAP5, THTPA, TIPARP, TLE2, TLE3, TM7SF3, TMEM101, TMEM106B, TMEM107, TMEM132E, TMEM151A, TMEM181, TMEM184B, TMEM187, TMEM209, TMEM217, TMEM238, TMEM25, TMEM250, TMEM41B, TMEM53, TMEM88, TMX1, TOB1, TOP3A, TOX, TOX3, TP53, TP53INP1, TP53INP2, TP73, TPD52, TPMT, TPRG1L, TPX2, TRAF3IP2, TRAPPC1, TRAPPC9, TREM1, TRIB1, TRIM27, TRIM3, TRIM9, TRIQK, TRIT1, TRMT5, TRPT1, TSHZ1, TSPAN2, TSPYL2, TTC14, TTC23, TTC3, TTC36, TTC9, TTI1, TUBA1A, TUBA1B, TUBB, TUBB2B, TXN2, TXNIP, U2AF2, UBAC1, UBB, UBE2QL1, UCK2, UGT2A2, UPK2, VEPH1, VWDE, WDR27, WDR6, WDR83, WDR83OS, WDR87, WNK1, WNT7B, WRAP53, WRAP73, WSB1, YIF1A, YWHAG, YWHAZ, YY1, ZBED5, ZBTB4, ZBTB7C, ZC3H12C, ZC3H7A, ZCCHC3, ZEB1, ZFAT, ZFP36L2, ZKSCAN8, ZMYND12, ZMYND8, ZNF184, ZNF250, ZNF34, ZNF444, ZNF462, ZNF517, ZNF536, ZNF579, ZNF584, ZNF689, ZNF7, ZNF706, ZNF736, ZNF77, ZNF771, ZNF785, ZNF787, ZNF839, ZNF90, ZNRD2, ZSCAN16
Column: 41467_2024_50387_MOESM4_ESM.xlsx-H1105-gene_names

Paper: PMC11271278 (part 1 of 5)
